Gene lists read by software from the paper's tables and supplementary files (Rummagene). Names were converted to human gene symbols, whatever the organism studied; row order is not kept.

Genes (1224): SNX25, STAT1, LRRC49, WDR1, DAGLB, SLC6A6, TMBIM6, UPP1, INKA2, GPR176, ENPP2, MED9, NAV1, FOS, RND3, AKIRIN2, KCNJ15, IMP3, CHMP1B, COL14A1, AP2M1, CAV1, H3-3B, SHC3, PHLDA3, WWTR1, EGFR, BCL2L13, CSNK1A1, PHAF1, C1orf105, FN1, COQ8B, PLB1, SSBP2, RSRP1, ANXA2, PGS1, ZZZ3, WDFY2, SERINC5, GADD45B, LRCH3, GBF1, ARHGAP22, CSF2, SAMD4A, FLRT2, S100A11, PALM2AKAP2, MXRA7, PTMA, TIAM2, GPR137, JDP2, BBS12, SSH1, KDM6B, LOX, DNAJB5, DENND10, ZSWIM6, SLC17A5, RNF217, BASP1, MAP4, MBNL1, SMOC1, WBP1L, WNT5A, ABHD4, CORO2B, CDK6, RUNX1, FGF7, DOCK5, FAM161A, COPG1, MRPL14, FABP6, CUTA, SMG7, NOTCH2NLA, DPYSL2, FEM1C, KANSL3, CFAP54, USO1, PACSIN2, ELK3, TMTC3, STN1, STAT3, XPNPEP1, KCNE4, TGFBR3, PRXL2C, CBLB, PPOX, ZCCHC3, ANKRD11, HABP4, STK17A, UBE2L3, APBB2, TRIM22, SLC7A14, DHRS12, STAG1, LPAR1, HSPG2, PALMD, PNMA1, POLDIP3, STEAP1B, GLIS3, SMIM3, FAM50B, SORT1, ARID5B, SLC66A1, TEAD1, PFDN5, NBR1, PRSS23, UBASH3B, SMAD4, CCDC80, CDCP1, MSANTD3, HEG1, RFX2, MIDN, ASAP2, TMED2, MRPS24, PFKP, STPG4, DGKI, STMP1, LRP2BP, TRAK1, OGDH, TREX1, ZBTB43, FBLN7, DSP, PKM, THRAP3, KIRREL1, H4C12, REP15, HIPK2, H4C5, CARD10, PHKG1, ACIN1, FRMD4A, CTHRC1, NCOA4, NEK1, KAT7, KCTD4, GSG1, ENO1, NUMA1, CHD9, NDST1, UBE2V1, NABP1, RBM14-RBM4, BPNT2, ANK2, CDC42SE1, PPP1R15B, BMAL1, CAPN2, ZBTB17, ARMC5, BAG3, ANGPT1, TMEM92, XCR1, LRRC8D, COPS4, SMG9, ADAM30, BNIP3L, HOOK2, MYO1E, MMP2, PNPLA2, ZNF622, NEDD4L, ZFP36L1, PMP22, GTF3C2, PLXND1, DGCR6L, GLS, GPX4, DDR2, BCL6, GOSR1, PARVA, IFNGR2, CYTH3, ID3, ANKRD2, EDEM1, RTN4, FTSJ1, CCNY, SP100, MRPL49, CNOT9, ZFHX3, ZNF212, TTC3, FNIP2, SPIDR, SLC7A11, IFIT2, XRRA1, ANO3, MUC1, PDLIM4, AHCYL1, ALDH16A1, SULT1C3, BAG4, ZCCHC24, PRR16, ZNF764, ASXL1, CHST3, OSBPL9, COL6A3, GHSR, MCFD2, GSK3A, ENTPD7, IGFBP4, SH3RF1, DST, ZNF668, NHERF2, MAP3K12, TRPC4AP, TGFBI, SNX9, FOXO3, LPXN, LPP, LYRM1, COL5A2, HDAC9, DVL2, MDM2, ZHX3, APOLD1, SKI, LTBP1, CLIP1, DPYD, GPR3, TNRC6A, MYH9, APBB1IP, SH3BGRL3, ZMIZ2, PHLDA1, PEX39, SPIRE1, MRTFA, KIAA1217, PLOD2, UBE2D3, TM2D2, CREB1, RPL41, BPGM, MRPL53, S100A5, ATOX1, VCL, HMGXB3, PCBP1, NR4A1, EPG5, BAG6, NPEPPS, KLF16, IGF2BP2, RGS1, LENG9, MRPL55, NPB, ASB7, C11orf91, CRIM1, FRMD5, ABLIM3, CNIH3, SNU13, RAF1, MTHFD1L, DDX10, FEZ2, CSGALNACT1, SYNC, PREP, LYPLA2, HOXB1, PTPRM, IQGAP1, KIF3C, ACTN4, SMYD3, ANPEP, SNRNP35, RORA, OXSR1, CD28, VXN, CALM2, PXDN, UGDH, PRKAG2, PTPN14, RGS3, A4GALT, IL1R2, CDC37L1, SOCS3, SMAD7, ZDHHC18, ALCAM, RARA, CAVIN1, LAMC1, MYO1B, CHI3L1, ATP6V1A, STK24, SPC24, PPFIBP1, ABCA1, DDIT4, B4GALT5, PLXNB2, SPOP, AVPI1, CFLAR, STAM, NOTCH2NLC, ANXA1, ANKFY1, PALLD, TMEM43, HRH1, VGLL4, ETS1, RAPGEF1, ATP2B4, IL1R1, ANKRD30A, TOM1L2, CDK7, CSTF2T, PXN, HTR1D, PCNX4, ALDH4A1, ZBTB38, TSLIG2, ZBTB4, RFFL, DPP9, DOCK10, CHRDL2, NNMT, TCF7, ANXA5, VEGFC, BCL3, SEPTIN11, SEC14L1, SVIL, SERP2, TPST1, ATP5IF1, SLC15A4, EGLN1, TKT, CD59, KDM5B, PJA2, C6orf62, TSPAN2, NFE2L2, ATP10D, APOL6, EOMES, PEAK1, PAGR1, MCHR1, SIPA1L3, NGF, RIPK2, RAD23B, LETM2, FNDC3B, CHIC2, OPTC, DIPK1A, TXNRD1, PYM1, CORO6, LIMK2, LATS2, WEE1, IWS1, CAMK2A, DOT1L, CCN5, RNF24, CTSB, ANO6, MKRN2, IBTK, MARK3, CILK1, FOSB, CREB3L1, GBA1, TM4SF1, MTMR2, SNAP23, GPCPD1, CYB561, SAP30BP, DUSP14, RCAN1, NAA20, KIF13A, NFE2L1, BCL2L10, GBE1, KLF13, RNF145, ELK1, HIPK3, RAB11FIP5, DDAH1, AMOTL1, COPS2, ACTR3, MESD, IRAK2, MALL, EHD2, STK40, PLAC9, ARID1B, ANXA8, ABL1, LRRFIP1, RPL21, ISCA2, FAP, KRTAP2-1, SPEN, RGS4, VEGFB, PNMA2, LACTB, OTUD7B, CEP20, CCPG1, ADAM17, C1orf54, AKR1C1, SLC2A1, PSD3, TOP1, MMP14, FHOD3, JAK1, KRT23, ADGRF1, ERRFI1, NSMCE2, AGER, TGM2, SKIC2, DUSP1, MLPH, RRBP1, NAGLU, ZC3H4, P3H2, CLCF1, SPTBN1, NEDD8, RHOF, ZFP36L2, RNF114, SLC1A2, TRIP12, PIP5K1A, TXN2, CPQ, ARID4B, SDCCAG8, ADAMTSL4, CCDC9B, NFIL3, S100A10, HNRNPUL1, YWHAE, ZBTB7A, DALRD3, ISG20, CEP63, COMMD5, TMEM230, LIMS1, ZNF148, RXRA, GNAI2, SASH1, CELF1, PTPRO, TBC1D2B, SH3KBP1, AKNAD1, TRAF3IP2, MSH5, UVSSA, TRIM38, NDUFS5, IL6, CD63, SLC30A1, BLK, SLC25A45, PINLYP, ARHGAP35, HERC3, SZRD1, FGF20, ETFB, LIMK1, SMG6, GABRB1, RAI1, JMJD1C, E2F7, PSG2, GSAP, TNIP1, NDUFS8, HIVEP2, KLF12, MTAP, RAB8B, NOD1, RPL35A, BOC, ST3GAL1, CPEB4, TSC22D2, ARHGAP23, NRP1, ZMIZ1, BLID, NCOR2, HAS1, NID2, CREB3L4, SH3GL1, SHISAL1, TMTC1, MDFIC, GPC6, LIMS3, HMGA1, PTP4A2, MAP1B, SUMF1, CSNK2A1, RREB1, CAPS, VGLL3, SEC22B, TCEA3, RASA3, RERE, OST4, COMT, SLC2A10, SLC9A1, PSG7, C12orf76, ADAMTS2, FLNC, NPR3, UBAP2L, TRIB1, SMURF2, UFD1, FAM171A1, CXXC5, ADAMTS14, DCBLD1, BFSP1, INSIG1, TMED10, NEK7, LTBP2, PIP5KL1, KRR1, PHLDB2, CLMP, MTSS2, MED30, SPHK1, LEPROT, WDR75, ATL3, NARS2, CDC42, ARHGAP17, BCL2L1, BCAR1, TNRC18, AGO2, STX10, STK11, TENM2, ZRANB1, PTPRK, ABL2, ZNF331, SCAND1, CORO1C, ERCC5, AFF1, TUBB6, IMPA2, WDFY1, CLIP2, SPATS2L, EVA1A, LAYN, NIBAN2, AXL, MKNK2, HNRNPF, TMEM237, ZNF281, EPAS1, SUCLG2, ADD3, EXT1, VASN, PTPA, SBNO2, FLAD1, POFUT4, SMIM24, SMAD6, GTF2IRD1, GSN, MYC, TDP2, FERMT2, LURAP1L, ZNF784, ARHGEF10L, MEF2D, GRAMD2B, STRA6, SCARB2, TRAPPC3, HOXB2, GPBP1L1, PNP, BAZ2A, ABHD10, TMEM217, CWC27, GNAQ, CRTC3, CCDC190, SIPA1L1, IRF2BP2, GCN1, CD109, SHB, ITGBL1, SYT14, EDIL3, DLGAP4, TLN1, MGAT1, GEM, SIN3A, CRCP, SSR3, SHC4, ZNF395, H2AC21, GJA1, PLD1, TGFB3, CIC, ATF4, EVC, RAI14, UBE4B, MED15, RUNX2, SEPTIN9, MYEOV, DUSP6, PKP1, PLD6, EMP1, YWHAG, CCN6, NDUFV2, SGIP1, VPS53, THAP3, SYT11, CRISPLD2, LAMA4, CPSF7, SH3BP5, GIPC2, MPI, BMPER, ZNF655, CTSL, SMIM19, EFEMP1, NFX1, CD276, DDX60L, GPRC5A, KIF5B, CAV2, SLC6A9, TTPAL, ELOVL6, SACK1C, AKAP13, ATXN1, DOK1, CFDP1, PNKP, CFAP45, KAZALD1, CAP1, ASPH, PAF1, TBC1D1, PRDM1, ISYNA1, UBE2K, FRMD6, GLRX, TNS1, CETP, BCL10, MLLT1, PDLIM5, LRRFIP2, ADGRL2, UTP25, ATF7IP, APOA1, THBS1, HK2, NRP2, FOXL1, TRAFD1, KLC1, TBCK, NOTCH2, FOSL1, HECTD1, CDA, PSAP, ZDHHC7, CCN1, LDB1, YAP1, RASSF8, ENSA, MTCL2, DENND2B, DRC8, POP1, CDC25B, ANGPT2, ZNF217, TBC1D2, ARL4D, MRPL24, CDK17, CDC14B, ENAH, GADD45A, ADAMTS6, ACTN1, MTHFD2L, DIXDC1, AP2S1, ARMC9, PPP1R18, FTH1, CCDC97, INHBA, CREB3L2, RSPRY1, MMP16, YWHAQ, HIF1A, PRUNE2, ARFGAP3, ENO3, TRIO, TNFAIP1, MACROH2A1, ATG16L2, RNF185, CAPZA1, KANK1, PAPPA, CUEDC1, LMCD1, ABHD2, AMN1, CDC42EP3, FSCN1, TMC1, SWI5, ATN1, ZBTB20, SQOR, PFDN1, LHFPL2, ACVR1, HK1, FAM193B, CUL4A, TMEM138, ZNF706, VDAC2, CRTAM, TRAM2, PPIF, ARL4C, SIT1, USP3, HNRNPH3, FGF1, DUSP7, ITGB1, DYRK2, FUZ, FST, NPLOC4, ZSWIM4, EPHX3, ARIH1, COL6A2, DSTYK, PSMC3, PEX11B, HSPA1L, SERPINE1, LGALS3, ZNF366, ELF1, EVA1C, FEM1B, IFIT3, CDC42EP2, FGD6, CLTC, DSE, FHL3, PDGFRB, PEDS1, TNS4, TMEM212, PRKAR1A, PNKD, SPRED2, NCOA7, WASF2, EPS8, DUT, CARS1, DUSP5, H2BC3, DLC1, NFKBIA, SERTAD1, PGD, ME3, LTO1, SERPINB6, HDAC7, GALNT15, UACA, NKAPD1, SLC39A14, PCDHGC5, S100A2, BCAT1, LEPROTL1, TMEM127, ATP13A3, NEK8, GAPDH, GALNT10, EEIG1, MPRIP, ADAMTSL1, RXFP2, GALNT2, PTPN1, SEC14L2, RAD51B, ABCC1, THEMIS2, TUBA1C, NFIC, MAP1A, EML1, MAP4K4, XKR8, PTHLH, EBF1, SMIM48, TCF4, DTWD1, ATP9A, ZCCHC14, KCNMA1, PPP3R1, ALKBH5, TRIM8, SLFN5, LRRC41, POLM, DYNLT4, GPX1, PCNX1, MYOZ2, NR3C1, DCAF5, MSL1, TM4SF4, SMAD3, PRCD, AVL9, SND1, SNAI2, PUM1, DEPTOR, LAMC2, GALNT5, CASTOR1, SRPX2, PPP2R1B, SLC16A3, CSTPP1, PLAU, STOML2, HYCC1, FBXO32, RHOBTB1, PXK, GLIS1, BMP1, MACF1, CYB5R3, EEF2K, IRF1, FMN2, SYTL3, SLC22A16, ITGA2, PPP4C, NT5E, HOXC6, SPMIP3, SCFD2, TAF10, ETF1, TGIF1, THOC6, DDX5, CENPT, PLEKHA2, SERPINB2, MLXIP, RNF19B, SIGLEC15, DNMBP, PAQR6, FCER1G, PRG4, CSNK1E, PPARD, BRI3, FAAP20, FBN1, MXRA8, NEK6, COL8A1, PDE4DIP, MYO18A, GPR68, PDLIM2, IFI35, MAP3K4, NEDD9, CLIP4, GNPNAT1, PACS1, TMEM119, BECN1, KRT33B, FGFRL1, MAP4K5, SMURF1, SH2B3, LPIN2, ORAI3, SH3PXD2B, HOXA10, PHLDB1, FOXP1, CAPZB, RPS6KA2, MIER1, TRIM25, LYST, SLC50A1, BIN3, ABCA13, PPP3CC, SLC9A5, MICAL2, NUFIP1, EAF1, ZC3H7B, SDC4, TNFRSF1A, SLC25A51, USP47, ITGB5, ESYT2, DAB2, MAP4K3, BCAR3, GMPR, MAP1LC3A, SRF, NOTCH2NLB, BRD4, PLEKHM2, MSC, NPC1, APPL2, FHL2, C11orf98, PCGF5, SRP9, MIA3, PLCB4, BTD, NMB, ABI3BP, MARCKS, MPZL1, GLUD1, DUSP10, GDNF, H2AX, MAPKAPK2, NFIX, TIPARP, CSDE1, VAPA, SEC24D, CLIC4, PIM1, EIF4G3, SMYD2, MYOF, MPG, MNT, GNA12, SUN1, STARD3NL, ADK, RALA, SYNJ2, ID1, GSR, C2CD4A, NUDT6, USP39, GRK2, EPHA2, IL17B, CTSD, ITGA11, ANO10, ADAMTS12, BRD2, KPNA6, CCDC12, ADAMTS1, TFPI, RUBCN, TRIM34, CUBN, CCDC47, ANXA4, MSN, PLEC, ANKRD28, LMNA, FLNB, LZTS2, LAPTM4A, CDH2, COL16A1, ADAR, TMSB10, DIP2B, L3HYPDH, SPARC, NMNAT2, PELO, ACTL7B, SUGCT, ASB1, ACTL8, CDH11, CNBP, COPS8, JUN, CNOT12, KLHL38, LMO7, SRSF4, TBC1D10B, ACLY, NREP, KDM4B, SLC25A37, CEP295NL, LDHAL6B, STARD13, CALD1, VIM, RASAL2, PKIG, FNTB, IL4R, TOM1, ETV6, KLF7, RAB31, ERCC6, KICS2, RUSC2, PLIN2, KLF9, TNPO1, AGPAT4, TPM4, LRP1, STOML1, TENT5A, PICALM, GSTO1, KCTD10, SMDT1, CHSY1, ADAM12, SNX1, BCLAF1, SLC4A7, KYNU, ELOVL1, RHO, FAM180A, EFR3A, MAP3K20, BMAL2, GPR183, MAPKAP1, NAV2, HAPSTR1, EFCAB11, SLC44A1, ADTRP, UBE2H, DEDD2, C19orf12, ARHGAP24, ARHGAP1, PRRX1
Column: ADVS-9999-e78203-s004.xlsx-SOP_H3K27ac_SE-Nearest_Ensembl

Genes (1225): DRC8, CSTPP1, ATP6V1A, BCL3, CELF1, HRH1, RTN4, GALNT2, ANO6, LYPLA2, EFR3A, SP100, DYRK2, TMBIM6, SH3KBP1, MAP3K20, FCER1G, NFKBIA, PKP1, CAP1, SLC6A9, BCL10, C6orf62, C11orf91, PLEKHM2, ASXL1, UBE2L3, MED15, PDLIM2, MYO1E, ARHGAP1, CDK7, ETFB, ADAMTS6, ABHD4, PLCB4, ZMIZ1, E2F7, PLD6, XRRA1, CCDC80, DSTYK, LRRC8D, ID1, LPAR1, RAB31, PIM1, S100A2, IWS1, RFX2, IBTK, ZNF331, CSNK1E, TBC1D1, SEPTIN9, CCDC12, ADAMTS2, SUMF1, THRAP3, CNBP, TMTC3, DSE, CPQ, ZBTB38, CSDE1, MUC1, MMP14, PTHLH, LGALS3, LMO7, HOXB2, LIMS1, ADAMTS14, PACSIN2, CD109, TGFBR3, CAPZB, MACROH2A1, MRPL14, PXDN, LPP, CAV1, CCDC97, IFI35, SMURF1, TMEM237, LRRFIP1, PFDN5, ZC3H4, MKNK2, JDP2, DOCK5, BAG3, GNAQ, POFUT4, MAP4K4, ST3GAL1, ADAM17, ZDHHC7, SERPINB2, PSG2, OST4, FN1, IRAK2, DEDD2, DPYD, ABHD10, SMAD4, LDHAL6B, MARCKS, ARMC9, SMIM3, GDNF, NCOA4, CFDP1, GADD45A, COL5A2, SRF, LRRC49, FAAP20, CFAP45, EPAS1, SERPINE1, UACA, DDIT4, ELK1, CNIH3, WASF2, PAPPA, TM4SF4, ACIN1, MYH9, FLRT2, VGLL4, CEP20, ERRFI1, ENTPD7, LENG9, NAV1, H3-3B, LZTS2, RNF145, FBN1, USO1, BCL2L13, FUZ, HMGXB3, PRG4, SNX25, TRAFD1, ACTR3, BLK, MXRA7, COL6A2, SSH1, THOC6, NUDT6, PDE4DIP, TSC22D2, LTBP2, NARS2, STOML1, EFCAB11, CETP, RORA, MRPL49, CSGALNACT1, C19orf12, ACTL8, MTCL2, RNF185, EXT1, TMEM119, LACTB, TMEM92, CNOT9, MIDN, SKIC2, ARID5B, NMB, DOCK10, PRRC2B, RSRP1, CHRDL2, ANPEP, EDEM1, ALCAM, BLID, ALDH4A1, AP2S1, TXNRD1, THEMIS2, TIAM2, GSTO1, PXK, HK2, ME3, CAV2, KIAA1217, PACS1, DUSP1, BCLAF1, YAP1, BRD2, CARS1, MRPS24, LTBP1, SH3BP5, LAMC1, VIM, SMG7, ASPH, SRSF4, ADD3, MSANTD3, DLC1, PHLDB1, ANKRD11, PAQR6, UBASH3B, ZNF664-RFLNA, SH2B3, TRIM34, GTF2IRD1, STK17A, KDM4B, ZNF366, ACTN1, MYC, RGS3, TNIP1, STAG1, ASB7, EML1, PTMA, KCNJ15, KCTD10, DYNLT4, HOXA10, UBE4B, TGFBI, GPRC5A, SLC15A4, OGDH, CEP295NL, DALRD3, CNOT12, ZBTB4, ARHGAP24, ANXA2, PSAP, SMAD6, PDLIM5, XPNPEP1, ZNF622, BNIP3L, FOXO3, ATP5IF1, RPL41, NFIL3, SGIP1, LMNA, IFIT2, SAP30BP, PLEKHA2, PRRX1, ABCA1, ABCA13, VPS53, CEP63, KLF7, MAP3K12, DHRS12, SUGCT, SMAD7, SMDT1, HYCC1, AMN1, EEF2K, MMP2, GHSR, TNS4, PRUNE2, FTH1, ABCC1, RALA, DENND10, GLUD1, RAD51B, TGFB3, EVA1A, BOC, JMJD1C, TPM4, WWTR1, FOSB, SMYD3, NFIC, CLCF1, SYT14, LAMA4, NNMT, DSP, ETF1, SIN3A, RUBCN, GRK2, FEM1C, NBR1, FLNC, ANK2, MCFD2, FAM193B, TLN1, DLGAP4, NT5E, TRAK1, GNA12, SLC2A1, RUNX1, MAP4, EGLN1, UBE2D3, CSNK2A1, TMEM43, BASP1, MPZL1, CLIP1, DCBLD1, ATN1, NCOA7, CDC25B, RNF114, TNRC6A, AXL, SLC9A1, FNIP2, DNMBP, TPST1, ZBTB43, SPIRE1, ACVR1, SHISAL1, FEM1B, CDCP1, LDB1, CXXC5, WDFY2, ZNF784, TTC3, PRDM1, SPRED2, TRPC4AP, ACLY, ATF7IP, ARHGAP35, TRIM38, YWHAQ, PTPRM, NPB, PLIN2, SNX9, LIMS3, NEK7, CHI3L1, SPTBN1, TREX1, PPP3CC, GPR3, ENO3, RUSC2, CSNK1A1, UFD1, MARK3, USP39, LIMK1, ORAI3, ZC3H7B, TNRC18, WNT5A, SMG9, OSBPL9, CD28, SLC17A5, MAP3K4, MIER1, LHFPL2, DIXDC1, SMAD3, EVA1C, APOLD1, PKM, SOCS3, ELOVL1, RUNX2, DDX60L, TM4SF1, ANKRD2, TTPAL, PRCD, EPHA2, IMPA2, GBE1, ETS1, SLC66A1, ITGB1, PPP2R1B, PAGR1, FAP, RAB8B, DUT, SHC3, PLXNB2, EMP1, TNFRSF1A, MAP1LC3A, SEC14L1, SH3GL1, AVPI1, STPG4, PTPN14, PRXL2C, PLB1, TOM1, SND1, VEGFC, CCPG1, CHD9, POP1, BAG4, PLAU, RNF217, PRKAR1A, SLC25A51, RPL21, PHAF1, ZDHHC18, NEDD9, GSN, FHL2, ABL1, KCTD4, SPATS2L, CRCP, CCNY, TAF10, HABP4, DDAH1, EAF1, KYNU, FOS, BECN1, APBB1IP, GLIS3, PREP, AHCYL1, NEK8, CLTC, SH3BGRL3, CBLB, CD276, BTD, MRPL55, KICS2, DPP9, MNT, STN1, FEZ2, SZRD1, BIN3, IGF2BP2, H2AX, KLF13, CAPZA1, MTHFD1L, PALMD, APPL2, SLC2A10, POLDIP3, AKR1C1, SLC16A3, MEF2D, PDLIM4, MYO18A, SPARC, KRT33B, COQ8B, KRR1, TMTC1, SNRNP35, OPTC, BPNT2, POLM, FTSJ1, C2CD4A, TGIF1, LURAP1L, STRA6, SYNC, MLXIP, COPS4, NABP1, ARHGEF10L, SCARB2, UBE2V1, HNRNPH3, FGD6, ATP13A3, CCN1, PALM2AKAP2, DUSP5, MDM2, BMP1, PKIG, HECTD1, CFAP54, TRIM8, WEE1, UPP1, NFX1, RGS1, ZCCHC3, ANXA4, SPMIP3, GLS, MACF1, ARHGAP17, YWHAE, LEPROTL1, INHBA, SLC7A11, VAPA, GOSR1, ITGA2, CIC, GTF3C2, SLC25A45, SLC1A2, ENPP2, STAT1, CDC42SE1, COL14A1, COL8A1, MED30, DUSP7, L3HYPDH, LYRM1, FOSL1, LAYN, TNS1, PEX11B, CYB561, ANXA5, KANSL3, NEDD4L, SACK1C, PALLD, MYO1B, BCAR1, STMP1, PLEC, TCF4, PGD, ENSA, RBM14-RBM4, PCNX4, PFKP, LATS2, IFIT3, PPOX, SMG6, FRMD6, ALKBH5, ARHGAP22, OTUD7B, COMMD5, TSLIG2, PTP4A2, ADAMTS1, NDST1, HK1, APOL6, TMSB10, JUN, ZBTB7A, PXN, ARIH1, TMEM212, USP3, H4C12, TRAPPC3, PRR16, PDGFRB, BFSP1, USP47, MTMR2, OXSR1, FRMD5, DTWD1, EDIL3, RAPGEF1, FHL3, MICAL2, CDH11, STAT3, SIPA1L3, HTR1D, ATXN1, ZFHX3, ZNF764, MPG, SCAND1, TRIP12, RASSF8, TMEM230, HDAC7, MSH5, RASAL2, ETV6, HERC3, ANO10, SERTAD1, BPGM, NDUFV2, SSR3, CLIC4, FHOD3, SIT1, UGDH, IMP3, SPC24, TRIM25, TRIB1, ATP2B4, PHKG1, MGAT1, PPARD, VEGFB, FGF20, ADGRF1, GBA1, PTPN1, C1orf54, NAGLU, CDA, RAI1, ZNF281, LEPROT, CAPS, IFNGR2, SHB, HIVEP2, CPEB4, DUSP14, BMPER, PLAC9, DVL2, GPX1, NDUFS5, ELOVL6, NPEPPS, ABHD2, SORT1, GPR137, HMGA1, DUSP10, ADAM12, CALD1, CTSD, ZBTB20, CDC42EP2, FOXL1, AFF1, LAPTM4A, PIP5K1A, GSK3A, HAPSTR1, GPR176, MYOZ2, EBF1, RHOF, SASH1, PSMC3, TRIO, TSPAN2, HAS1, MTSS2, PLD1, HSPA1L, STARD3NL, HNRNPUL1, RNF24, ZSWIM6, EPG5, INKA2, AKIRIN2, ADAMTSL1, KLC1, VXN, ELK3, ZNF395, A4GALT, ISCA2, MTAP, ZMIZ2, ZZZ3, XKR8, PNKD, TGM2, FST, ZNF212, EGFR, NOTCH2, NHERF2, TRIM22, DGCR6L, PFDN1, ZHX3, CDC42, HIF1A, NOTCH2NLB, AVL9, CCDC190, TOM1L2, PEX39, STOML2, CCDC9B, ZNF148, HOXB1, CFLAR, MRPL24, SLC9A5, SPOP, TUBA1C, IQGAP1, APBB2, NPLOC4, GCN1, BCAT1, RHO, SQOR, ANKFY1, LAMC2, DNAJB5, TENM2, FNDC3B, NR4A1, LRP2BP, MED9, UBAP2L, LRRC41, SNX1, STK40, ANXA1, ASB1, WDR1, TCF7, PPFIBP1, ADGRL2, EOMES, RFFL, CTHRC1, PPP1R15B, SEC14L2, DIPK1A, EEIG1, CAST, KIF3C, ANKRD30A, PICALM, KLF9, CDK6, RRBP1, JAK1, MRPL53, RGS4, EPS8, DDR2, MAP4K5, SWI5, KRT23, PCDHGC5, MSL1, RXFP2, DDX10, MAP1A, ATP10D, MXRA8, CALM2, DST, MTHFD2L, PEDS1, NMNAT2, APOA1, H4C5, ARID4B, GABRB1, PIP5KL1, DENND2B, EFEMP1, SLC30A1, SH3RF1, CORO6, GAPDH, NUFIP1, ATF4, ERCC5, LRRFIP2, SEC24D, PNPLA2, CREB3L1, RAI14, MPRIP, B4GALT5, SEC22B, RREB1, RND3, HNRNPF, NDUFS8, ABL2, C11orf98, GPR68, IGFBP4, FABP6, RNF19B, BCL6, GLRX, CCN5, CCDC47, LPIN2, FBLN7, PHLDA1, MRTFA, ASAP2, EIF4G3, SDCCAG8, CSF2, NEK1, CAMK2A, VGLL3, CDK17, CILK1, KAT7, PARVA, PPP1R18, SLC22A16, SERP2, COL6A3, SLC39A14, PCBP1, GPCPD1, MYEOV, YWHAG, FERMT2, SYT11, KIF5B, BBS12, FAM171A1, PNMA2, SERPINB6, GALNT15, EPHX3, ACTL7B, STX10, UTP25, KIF13A, PINLYP, ADAR, DAB2, PYM1, GALNT10, FOXP1, KAZALD1, ITGA11, SNAP23, IL6, CREB1, TNPO1, ISG20, COMT, CAPN2, DCAF5, SVIL, STARD13, NR3C1, SLC50A1, TMEM127, GPBP1L1, COPS8, NFE2L1, MKRN2, CDC14B, BMAL1, ERCC6, PUM1, SERINC5, ZNF668, IL1R1, NEDD8, ADTRP, SLC6A6, PCGF5, GNAI2, NOTCH2NLC, KANK1, SLC7A14, GPR183, LMCD1, AMOTL1, CRTC3, TBCK, ATG16L2, IL17B, ZNF706, SDC4, NPC1, PTPA, GSR, TUBB6, GSG1, FMN2, MAP1B, CYB5R3, CARD10, NCOR2, ATOX1, AKAP13, FAM50B, GNPNAT1, KPNA6, ZNF217, CRTAM, ZBTB17, PNMA1, PPIF, SYTL3, CCN6, SUN1, TMED2, ISYNA1, SULT1C3, TRAM2, PLXND1, RASA3, RERE, MAP4K3, IRF1, AGO2, TENT5A, PJA2, ABLIM3, TBC1D2B, STAM, COL16A1, SMIM24, FAM180A, GLIS1, GIPC2, CUBN, SLC4A7, CLMP, P3H2, LETM2, SLC25A37, ID3, COPS2, SLFN5, DGKI, DOK1, ABI3BP, CD63, GPX4, CDC42EP3, IRF2BP2, TMED10, DUSP6, RSPRY1, CUTA, FSCN1, ARHGAP23, KDM5B, SLC44A1, FGFRL1, SIPA1L1, KDM6B, CREB3L2, NREP, VASN, CHIC2, RAD23B, ZCCHC14, CASTOR1, STK24, GALNT5, BRI3, AGPAT4, PSD3, FRMD4A, VDAC2, NEK6, COPG1, NKAPD1, CRIM1, SUCLG2, TNFAIP1, SPHK1, LPXN, CORO2B, HIPK2, GBF1, FGF1, SH3PXD2B, BCL2L1, KLHL38, SRPX2, SNU13, DDX5, UBE2H, FAM161A, PAF1, CHSY1, RAF1, ACTN4, ENO1, ANKRD28, NAV2, ADAMTSL4, CUEDC1, ZSWIM4, MAPKAP1, SPIDR, ARL4C, MPI, BMAL2, NID2, SIGLEC15, CORO1C, SCFD2, S100A5, S100A11, DOT1L, CRISPLD2, CTSB, INSIG1, UBE2K, WDFY1, GRAMD2B, PPP3R1, SKI, THBS1, GMPR, SBNO2, PELO, WBP1L, ITGB5, PRSS23, TKT, TBC1D10B, REP15, NFIX, DPYSL2, TMC1, SEPTIN11, MLPH, RIPK2, ANGPT2, ZRANB1, PPP4C, ARFGAP3, ARID1B, SYNJ2, TM2D2, LOX, PGS1, MAPKAPK2, GJA1, ARMC5, EHD2, PEAK1, AGER, CLIP4, STK11, NOTCH2NLA, RARA, CENPT, AP2M1, AKNAD1, ELF1, ALDH16A1, BAZ2A, XCR1, KLF16, ESYT2, FBXO32, TBC1D2, C1orf105, ANXA8, RAB11FIP5, SMOC1, RXRA, SRP9, CDH2, RPL35A, SSBP2, NOD1, MLLT1, TIPARP, GEM, ATL3, GSAP, PNP, NIBAN2, KCNMA1, LRP1, SPEN, NSMCE2, FGF7, MIA3, CLIP2, NAA20, TXN2, PMP22, CREB3L4, RCAN1, TMEM217, DEPTOR, ZFP36L2, ENAH, SNAI2, CUL4A, KRTAP2-1, TOP1, GPC6, CYTH3, CDC37L1, PTPRO, MDFIC, DIP2B, ADAM30, LYST, VCL, CWC27, DAGLB, MESD, HIPK3, BCL2L10, MCHR1, CHMP1B, SMIM19, PLOD2, C12orf76, GADD45B, MSC, ADAMTS12, TFPI, IL4R, THAP3, H2AC21, WDR75, ANO3, MALL, TMEM138, CPSF7, RPS6KA2, PRKAG2, PCNX1, BAG6, HEG1, NPR3, SMURF2, ZNF655, CSTF2T, TDP2, CHST3, TCEA3, FNTB, NUMA1, RHOBTB1, ITGBL1, SMYD2, NRP1, NRP2, BRD4, ZCCHC24, FLNB, TEAD1, MYOF, SHC4, H2BC3, ATP9A, BCAR3, KIRREL1, NGF, HDAC9, ZFP36L1, NFE2L2, ANGPT1, CTSL, ADK, ARL4D, LRCH3, PNKP, HOXC6, KCNE4, LIMK2, MSN, MBNL1, PHLDB2, TRAF3IP2, EVC, SAMD4A, MMP16, UVSSA, IL1R2, S100A10, CAVIN1, PHLDA3, PTPRK, CD59, LTO1, KLF12, HOOK2, HSPG2, FLAD1, PSG7
Column: ADVS-9999-e78203-s004.xlsx-SOP_H3K27ac_SE-Gene_Name

Genes (1437): SYNC, ABHD2, C1orf54, ZBTB17, NANOS3, ZNF395, SAMD4A, ANKFY1, RFX2, AP3M2, CD63, ZNF460, MRPL49, SIAH2, PSMG4, MRPS23, EPAS1, MBNL2, SLC26A9, IYD, GAK, CYP24A1, CRTAM, DVL2, CILK1, CPNE7, BCAR1, LIMS1, VMP1, TCP11L2, TARBP2, IKBKE, ERRFI1, EME1, PSAP, PRDM1, WIPI1, RREB1, ABCC1, CYP1B1, NMNAT2, NID2, IL22, NDUFV2, CDC42, DOCK10, CREB3L4, UQCRHL, NPEPPS, ZRANB1, ANPEP, SLC22A23, VASN, GLIS3, SMAD3, PLPPR2, CEP295NL, ELF1, SH3PXD2B, MYPN, ROMO1, TRIM55, SERPINE1, CCNL1, ABHD10, CDK6, PEX39, BBIP1, EEF1A1, EMD, TFB1M, BCAT1, LAYN, MBNL1, TOM1, SASH1, SLC16A3, STRA6, LTBP4, OLFM2, PCGF5, GPD1, XPNPEP1, MICAL2, TP53INP2, PPP3R1, SH3KBP1, NUMA1, MYEOV, LPP, MEF2C, FLNB, LARP6, SLC1A2, BRI3, SPP2, NABP1, CAMK2G, NOTCH2NLB, NREP, VDAC2, MACF1, CBLB, STC2, LRRFIP2, RFX3, LRRFIP1, THUMPD3, ADAM17, TRIO, NXT1, HTR1D, CCN1, MSH5, PLCB4, VGLL4, DCP2, LDHA, SCAF11, MTHFD1L, CCDC112, SYS1, ERVK3-1, KDM4C, ATOX1, ABL1, RASA2, PLD1, TUBA1C, NSMCE2, BRD4, RXRB, PPP6R3, IL3RA, FEZ2, GALNT5, ING1, CYB561, WEE1, SSR3, SERPINB2, ELK3, SH3RF1, ZFP36L1, PTGIS, DUSP1, CAPN15, HSPG2, NAGA, DGKI, PGD, WDR73, NAV2, SLX4IP, SPARC, DDX5, MAEA, RAI1, NPR3, ANGPT2, PTK2, BCL2L1, INHBA, AHDC1, ATP2B4, ITGA11, ITGBL1, LAMA4, CHMP5, SPATA4, KAZALD1, SBF2, HK2, C11orf86, RHOF, TMEM184B, S100A13, NENF, ARHGAP23, FNDC3B, DNAJB12, RNF19B, RYBP, RPL13A, NPM1, HHAT, H4C11, C11orf91, ZSWIM4, MUS81, SZRD1, NR4A3, RTN3, CDH13, CNIH2, MAP3K4, GBE1, CRIM1, CCNY, EEIG1, TGFB3, SPMIP3, LEAP2, CXXC5, VCAN, FRMD4A, CAMKK1, ST3GAL6, CCDC190, DUSP6, DMWD, NEDD4L, ABTB1, UMODL1, COL6A3, ID1, PRRX1, BMF, ITGB6, PLD6, TCF7, FGF5, COL8A1, MMP2, LIMK1, APBB1IP, DYNLT4, NIBAN2, HYCC1, CA12, CDC42SE1, PPP1R18, MAP1A, GARRE1, SMOX, GNG12, FEM1B, P3H2, PALLD, LDLR, S100A11, ZNF212, SMAD7, AAGAB, TAGLN2, MYC, MORF4L2, SERPINH1, NEK7, TNS1, IRX5, SPIDR, ZNF436, DAPK3, NR4A2, DPYSL2, IER5L, WDR74, NDUFS8, TNPO1, KDM5B, FRMD6, SLC50A1, NFIC, IL4R, LMNA, PLAC9, LRRC24, SMYD3, MCM7, GALNT2, RALA, ENAH, LOX, TMEM240, TRIM8, HIVEP2, H3-3B, FBXL14, VCL, TRAPPC3, TBC1D2B, NDRG1, EGFR, USP36, TSPAN2, PSMB7, SCAF1, CDC42EP4, NGF, HNRNPH3, NRXN2, PI4K2A, ARHGAP18, MAP3K8, DUSP5, NUFIP1, JMJD1C, HDAC7, RUNX1, ADGRL2, SMARCD3, DUSP10, SNX9, ZDHHC16, SLC1A5, PGS1, VXN, UBASH3B, FOXP1, GLG1, FGFRL1, CTIF, INKA2, PHGR1, EHD2, DENND10, TMEM72, TKT, TIAM2, ZMIZ2, KIAA2013, MAD1L1, HDGF, JDP2, BCL6, RERE, GJA1, CELF1, RSRC2, HMOX1, DHRS3, COL1A2, TSPAN5, EXT1, LPIN2, EIF2B4, TPST1, RELT, MAP4K5, BMAL1, TOM1L2, KRTAP2-1, GSR, HSD17B1, ENTPD7, SYCE1L, CNBP, EEF2K, PTPN1, ARIH1, MARVELD1, NUDC, CCNI, PXDN, MSN, SUGCT, PRR13, CKAP4, PAMR1, PLEKHA2, CPEB4, PIP4K2A, SHB, THADA, ZNF276, MYOF, NMT1, BCL10, CEP68, SMG9, SQOR, DSTN, PDLIM4, KCNE4, NXPH4, IL17RE, SFR1, RPS9, CD276, EBF1, TMED5, FNIP2, KLHL38, POFUT2, FER, APPL2, DOK1, HIPK3, SIPA1L3, OGDH, SPIRE1, PDE4D, ZFC3H1, LRCH3, CCND1, SLC35G6, RBM27, PEX11B, HIPK1, SPHK1, KRR1, OST4, CHAF1A, ADAM9, SLC35E1, SEPTIN9, LIMS3, RAI14, TPM4, TNIP1, EMP1, SPATA1, RAD23B, GDNF, PHLDB2, XKR8, FIBIN, ZNF696, SUPT5H, TPCN1, SIAH1, SH2B3, ZMIZ1, KIAA1217, IRAK2, PGAM2, SLC39A13, BAG6, MMACHC, PPP1CB, CTSL, NOCT, COL6A1, TRAM2, UBE2V1, CDH11, PPP1R15B, ANGPT1, PHLDA3, ZZZ3, CRY2, ANXA9, OVCA2, SHC4, BOC, ACLY, PRMT2IP, CRIP1, VEGFA, STX10, AKR1C1, HABP4, KRT37, SARS1, CLIP4, SYNJ2, MTDH, SCAND1, TMEM120B, MYO1E, TUBA4A, SLC25A37, ECE1, IL6, EVA1C, PMF1-BGLAP, SELENOM, ADORA2B, KCNMA1, RASSF8, THEM4, CDC42EP2, ID3, SH3BGRL3, NPAS1, MAT2A, SF3A3, KIF13B, DYNLT1, SMC3, SMG7, RICTOR, WWTR1, DDAH1, UPP1, WDFY2, GIPC2, PTP4A2, SKIC2, MPG, MRPS24, ANXA2, UBAP2L, DUSP7, ANKRD12, MCHR1, CREB1, PTPRO, SESN2, PPP1R15A, NDEL1, FAAP100, SLC2A1, USP34, CHRNA9, ZC3H4, CEP63, ATXN1, NRP1, COPS2, PDE6G, FLAD1, TACC2, SEC31A, LAPTM4A, CAPRIN1, TBC1D1, FGF1, CCN6, FAT1, ZSWIM6, ARFGAP3, RUSC2, FAM171A1, COL16A1, BPHL, LRRC8D, ZNF706, PSG6, KITLG, RHOBTB1, SPTAN1, GABARAPL1, PRDX3, ZBTB7A, PRUNE2, ADK, PAPPA, NOL12, SGK1, NCOA4, ACOT13, TCF23, ME3, EIF3G, SLC44A1, BAX, HRH1, DLC1, ZFAND3, DAPK2, DNAJB5, PHLDA1, FAAP20, RMC1, PCYT2, KCNJ15, CCN5, CCL20, GSN, STOM, GPC6, NAV1, ARHGAP1, ENSA, TGM2, GPR171, CYTH3, TUBB6, RUBCN, DNMBP, SREK1, DYNLRB1, FBXO31, TES, KCTD7, NR1D1, USP53, COPS8, BZW1, PLA2G15, MOK, SRP9, CALD1, LMOD1, POLD4, S100A2, CALM2, GPR84, MTFP1, SETD5, P4HB, SLC25A51, MUSK, ATP8B2, TP53BP2, STAT1, GSG1, ADAMTS4, EIF4G1, MED13, RIPK2, PLEKHH3, ALKBH4, SCGB1A1, ACTN4, DPM1, CALHM6, YWHAZ, CCDC12, NIPAL3, UBAP1, LTBP2, KRT23, HEG1, CCDC81, STK24, AP3D1, CISD1, CSRNP1, ADAMTS2, IGFBP4, PGM3, EHF, EGR1, SPATS2L, ACTR1A, CSDE1, MID1, IFNGR2, DIDO1, PRSS23, FMN2, ARHGAP29, SIPA1L1, MYNN, STOML2, NCOR2, MAP4K3, CHD9, CNOT9, CDC20, PIM1, SLFN5, GAPDH, ANKRD30A, NOTCH2, SDCCAG8, IL36R, MED27, CASTOR1, ANK2, TRIB1, INSIG1, PTGER2, ANXA11, PAGR1, RGCC, TSC22D2, BIN3, PPIF, NOTCH2NLA, PEDS1-UBE2V1, MEF2D, PTHLH, DDR2, NATD1, CDC14B, ITPRIP, ETF1, ITGB5, CAPZB, ANKRD28, MUC6, ARMC9, BASP1, RNF167, DUSP12, CDH2, WDR1, ZNF546, RGMB, MIER1, PLEKHG4, SYT14, RND3, CLIP2, FSTL1, BMP6, ZNF366, STARD13, CHIC2, TM4SF1, ZNF148, PITPNM2, CUBN, GARIN4, ATF4, PMP22, LSMEM1, MLPH, FAM184A, LMAN1, DPYSL3, ALCAM, GNAI1, GNPNAT1, VSIR, PKIG, CAMK2A, APBB2, ALKBH8, SMKR1, GNAL, CD59, FUZ, NAA25, BOLA1, DST, GPCPD1, CFAP69, RASAL2, PJA2, TEAD1, GGNBP2, MED30, HAPSTR1, PTPRK, PLEKHO2, CLMP, EOMES, SLC11A2, ZNF672, PFKP, AMPD3, IFIT3, ANXA1, MPRIP, MARCKS, GLS, R3HCC1, SNRNP35, PFDN1, THRAP3, CHSY1, ZDHHC18, RGS1, JUND, YAP1, CFL2, SPIN1, PPP1CA, NT5E, TGFBR3, MPP4, TM4SF20, RPL36, PPFIBP1, YWHAE, TEX44, GPX4, ILKAP, SCYL1, FERMT2, MCFD2, KLF10, MRPS18B, MGAT1, RSRP1, KLF7, CENPT, GFPT2, KDM6B, MARCHF10, SERINC5, P4HA1, ACTBL2, FST, PNKP, ZC3HC1, TMEM150A, SMURF2, C12orf57, CTLA4, ACVR1, EPG5, DAAM1, NAA50, ALDH4A1, SRPX2, GNB3, CLEC3B, TTPAL, DGCR6L, ADAMTS14, HSPA1A, ATP2B1, NEK6, STK17A, TM4SF4, SNX33, WBP1L, DYRK3, BBC3, SERPINB6, YWHAG, TGFB1, EML1, RAB27B, MUC1, FBXO32, ADAMTS1, PER2, RPP30, KIF13A, BTAF1, OSBPL9, OCEL1, TRIM34, TMSB10, ERCC1, BCAR3, CAV2, ZNF34, AKR1B1, TNFRSF11B, BEST1, ARHGEF12, CORO2B, PDLIM5, RIN1, COL6A2, LYPLA2, PRG4, CRY1, COL5A1, AMZ2, PNP, IL1R1, HMGA1, GTF2IRD1, COL21A1, CIC, CSRP1, AKNA, KATNB1, ADAMTS6, THBS1, FAM133B, PTP4A1, POLR3D, AKNAD1, ANGPTL2, DDX47, HNRNPF, PDXK, TNS4, AGPAT1, CEMIP2, NDST1, TLR6, ZNF667, NRSN2, KANK1, LPXN, SOST, CORO1C, A3GALT2, MPZL1, NDST2, SLC20A1, FHL2, IQGAP1, ARHGAP35, BCL2L10, CTAGE1, PNMA2, KICS2, PTPN14, CREB3L1, SMURF1, SRSF10, ABL2, CBX5, LURAP1L, DCBLD2, SEC14L1, BSG, MAP4, SRSF11, DDX55, PLA2G6, BAG3, TRIM25, LENG9, ETFB, USP4, ESYT2, DNAAF2, GPR183, LZTS2, RBM14-RBM4, TMEM217, PSD3, HAS1, EPHX3, PSMG3, ARPC1B, TRIM5, RFLNB, AFF1, TRIM41, SPSB1, KIF1B, C22orf23, CDC42EP1, PKM, CLK1, CDCP1, ANO10, NFKBIZ, MYG1, SPAG9, NPAS2, RPL26L1, PIP4K2B, AGO2, HMGXB3, KIFBP, TXN2, JARID2, C2CD4A, MAPK6, ACTL7B, PISD, FHL1, ZCCHC14, ENPP2, GPN1, ATOH8, DIXDC1, GCN1, DBP, RUNX2, FEM1C, MAMDC2, NBR1, NARS2, TRAF3IP2, RIN3, UACA, MED15, UGDH, CPQ, SLC22A16, CYB561A3, PLOD2, ITGB1, USP47, KLF12, MTMR2, PRKAG2, SMAD6, STPG4, RASA3, PAM, RIPK1, KMT5A, EPS8, IGF2BP2, MSANTD3, BAZ2A, ARHGEF40, ETS1, ATP5MGL, PHF1, APOLD1, MXRA7, SLC39A14, ASB1, RXRA, EIF1, ZBTB38, MCCD1, FAP, ZSCAN20, SPC24, CD28, PHLDA2, VEGFC, EFEMP1, GNG2, BMPER, UFD1, TP53RK, LMO7, TRIM56, FAM76B, ADD3, PRPS1, CBR4, TMBIM6, SVIL, VAPA, PMM1, ARHGAP22, SLC7A14, NR1H3, HERC3, RBPJ, SYT2, UBE4B, RPL35A, GTPBP2, MSC, GNAI2, RCL1, ARID1A, STARD3NL, CTSB, GALNT15, RPL21, DYNC1H1, TXN, KLF6, CCDC40, NUDT4, AHCYL1, STAM, MYADM, EVI5, MMUT, LEPROTL1, SLC9A1, THEMIS2, GADD45B, HEXIM2, ALKBH5, GPR68, PRIM2, CAPN2, LIMD1, IPMK, GLIS2, POMT2, C2CD2, JUN, RANBP2, ZBTB25, SYNPO2, ARMC5, CNIH3, DAND5, CRYBA1, COL14A1, HSPA8, PPAT, ZFP36L2, PPP2R1B, RARA, AP2S1, UBR5, CLDN9, MXD1, KDM4A, FOSL1, PDE1C, UQCC6, NAGK, FHOD3, EVA1A, CHAC1, GPAM, PHRF1, TRMT61A, FAM50B, NRP2, CWC27, NFKBIA, ACIN1, CSF2, STK17B, TNRC18, SACK1C, CD164, S100A10, SMAP2, BACH1, RHBDD3, HECTD1, PALM2AKAP2, SLC38A2, SELPLG, LYST, OTUB2, CRTC3, HBP1, CAV1, BCLAF1, FBN1, YWHAQ, CUX1, RPL41, PLEC, SPEN, NPC1, TGFBR3L, AURKAIP1, ATP1A1, SIGLEC15, RARG, CHST3, GMPR, HK1, AMOTL1, SERTAD2, MMP14, KLF2, GARS1, JAK2, DVL3, CELF2, CALM1, WIPF1, PYGL, ZNF331, PALMD, CXCL8, NRG1, NOL3, EFCAB11, COPG1, TSC22D3, RNF24, AXL, SPATA13, TRAPPC6A, OGT, KLC1, SERP2, GPRC5A, CMKLR1, ARL6IP5, NNMT, RAB10, PKP1, AKAP13, NUFIP2, WRAP53, STAT5A, CSTPP1, ADAMTSL1, POLDIP2, HOXB5, ENG, WDR97, NR4A1, MYO18A, GPR176, COL15A1, PNMA1, ANK1, FANCE, MC1R, DUT, GTPBP1, RAB31, ARL4D, RAPGEF1, ZNF487, ACCSL, ZBTB43, PCDHGC5, TMTC1, SEC24D, MARK3, USP10, BBS12, MYH9, PRCD, PBRM1, TMEM50A, MED9, ELOC, PTPA, ZNF446, ST3GAL1, ANK3, CLIC4, EMP3, HSPA5, CDC25B, PARVA, RABGEF1, ANXA5, TGFBR1, H2AX, CDC42EP3, NFIL3, FAM170B, IRF1, DDB2, TENT5A, TENM2, EAF1, TUBB, KCMF1, DSTYK, TRAK1, WDFY1, FN1, NAA20, GALNT10, STMP1, OSR1, USO1, PDGFRB, UAP1, GEM, ETV6, UQCRH, MLXIP, PDE8A, ZC3H12A, HIPK2, SEC22B, ITGB3, QPCT, LYRM1, FOXO3, GADD45A, COQ8B, TMEM87A, CUEDC1, ISYNA1, TBC1D23, BLK, PAF1, DHRS12, ALDOA, SUCO, HSPB1, TSLIG2, TOR1AIP1, JAK1, MORF4L1, DEDD2, DUSP14, PSMD8, DDX3X, ROR2, ZNF668, NEDD9, NFE2L1, MRPL14, RANBP9, PREP, MYO1B, TNFRSF1A, UBE2D3, TNC, MAPKAPK2, ARF4, NFIX, RPL35, CDKN2B, SLC30A1, KYNU, KIF17, NCOA7, NR3C1, AKR1E2, CD109, CD9, ZFAND5, CBARP, METRNL, AGPAT4, CLK3, STK40, MEDAG, DRC8, RTN4, SMG5, CSGALNACT1, HES1, RGS9, ACTN1, TRA2B, PHF13, EID3, NUDT4B, HSPB9, BRD2, MFGE8, SREBF1, LPIN3, GHSR, ABCA1, UNC119B, ST7, SIK3, ARRDC3, FCN3, DLGAP4, RGS3, USP3, TMC1, KCTD20, ANO3, VSIG8, GRHL3, CTDSP2, PELO, PDE4DIP, YIPF3, SGIP1, KRT86, LOXL2, POP1, ATIC, NFATC2, CXCL3, SNAI2, ATXN7, LHFPL2, PDGFC, BPGM, GRK2, ZDHHC7, SOCS3, GPR137, TFPI, TMEM156, SLC6A9, L3HYPDH, SLC4A7, MAP3K14, ARHGAP17, KLF9, CCDC97, TOB2, CAVIN1, VGLL3, RAB8B, MKNK2, S100A6, LAMC1, SKI, FTSJ1, ASAP2, GBF1, LETM2, MAP3K20, ELL, MACROH2A1, DNAJB1, TMTC3, NOLC1, ZNF865, COL5A2, AKIRIN2, FBLN7, HNRNPC, ATP9A, CLTC, E2F7, DAB2, KMT2D, RAB26, MESD, ARID5B, GLUD1, SAP30BP, ZNF217, DDIT4, PDLIM2, SND1, SMIM3, GSK3A, YBX3, APOA1, BMP1, DAGLB, DALRD3, SPRED2, IWS1, TMEM200B, RHBDL1, LGALS3, MTHFD2L, BTD, CAMTA1, DKK3, CNOT12, XCR1, ADAM12, SLC7A11, EVA1B, ASB7, CRISPLD2, DLX1, CABLES1, EPHA2, PNKD, BPNT2, SMCO1, ANO6, SOCS5, TGIF1, MAP4K4, DOCK5, FYCO1, ASXL1, CDK17, PRKAR1A, SORBS2, CAMTA2, ARHGAP24, CFLAR, EDIL3, PLIN2, ADTRP, HNRNPUL1, TGFBI, DNAJB6, SERTAD1, LRRC17, XRRA1, LEPROT, SCFD2, ASPH, H2AC7, TAFA3, PACSIN2, RXFP2
Column: ADVS-9999-e78203-s004.xlsx-SOP_BRD4_SE-Nearest_Ensembl

Paper: PMC13650031 (part 1 of 2)
